Paper: PMC1965487
Source: Rummagene, which extracts columns of genes from supplementary tables. Genes are given as human symbols even where the study used another organism, and not in the table's order.

Column: 1471-2105-8-247-S1.xls-Sheet1-Unnamed_9
Caption: Vertebrate Hox protein sequences were collected from phylogenetic studies in the literature (Additional files **1**)  Additional File 1Accession numbers of the Hox sequences used in this study  Click here for file
Genes (5): HOXD8 HOXD12 HOXB2 HOXD1 HOXB1
